Gene lists read by software from the paper's tables and supplementary files (Rummagene). Names were converted to human gene symbols, whatever the organism studied; row order is not kept.

Genes (42): ATF3 BAG3 BCL3 CCL2 CDKN1A CDKN2A CRISPLD2 DIRAS3 DLC1 EGR2 ETS2 FLT1 GLI1 HOXA9 IL1R1 IL6 IRF1 ITGB3 KLF4 LMNA MCL1 MDK MME MT1G MYC NANOG NFKBIA PIM1 PPARGC1A PTGS2 SERPINE1 SFRP1 SIX1 SNAI1 SOD2 SPHK1 SYT1 TGFB2 TGFBR1 WEE1 WNT2 WT1
Column: pone.0335501.s002.xlsx-Table_S2-Table_S2_The_details_of_the_overlapping_CS-DEGs

Paper: PMC12611163
